Source: Rummagene, which extracts columns of genes from supplementary tables. Genes are given as human symbols even where the study used another organism, and not in the table's order.

Genes (10): PECAM1, SOX9, POU5F1, KRT19, CD44, AKT1, PCNA, SOX2, NOTCH1, GAPDH
Column: mmc1.pdf-0-Name

Paper: PMC12198045
